Paper: PMC6434096
Gene lists read by software from the paper's tables and supplementary files (Rummagene). Names were converted to human gene symbols, whatever the organism studied; row order is not kept.

Column: main.nxml--No
Genes (5): C4A, C5, C2, C6, C3
